Paper: PMC6853138
Source: Rummagene, which extracts columns of genes from supplementary tables. Genes are given as human symbols even where the study used another organism, and not in the table's order.

Column: aab-62-477.nxml--Gene
Caption: Classes of TLR-gene variants found in the Czech Red Pied and Czech Red cattle populationsTLR1TLR2TLR4TLR5TLR6All genes
Genes (5): TLR1, TLR2, TLR4, TLR5, TLR6
